Paper: PMC11224974
Source: Rummagene, which extracts columns of genes from supplementary tables. Genes are given as human symbols even where the study used another organism, and not in the table's order.

Column: oyae054_suppl_supplementary_tables_1.docx-0-Hotspot_Genes
Genes (22): BRAF, ERCC2, AKT1, CHEK2, DDR2, ERBB2, BTK, ARAF, AKT3, ALK, EGFR, AKT2, CBL, CTNNB1, CDK4, AR, CSF1R, AXL, ERBB4, CCND1, CDK6, ERBB3

Column: oyae054_suppl_supplementary_tables_1.docx-0-Hotspot_Genes_1
Genes (21): FGFR3, JAK2, FOXL2, HNF1A, H3C2, GATA2, JAK1, FLT3, FGFR4, FGFR2, JAK3, IDH2, HRAS, GNA11, FGFR1, GNAS, KDR, IDH1, ESR1, EZH2, GNAQ

Column: oyae054_suppl_supplementary_tables_1.docx-0-Hotspot_Genes_2
Genes (22): NTRK2, MYCN, MAPK1, MAP2K1, MAX, MET, MAP2K4, MED12, MDM4, PDGFRB, KNSTRN, MYD88, NFE2L2, MAGOH, NRAS, PDGFRA, KRAS, MAP2K2, NTRK1, MTOR, KIT, MYC

Column: oyae054_suppl_supplementary_tables_1.docx-0-Hotspot_Genes_3
Genes (18): RAF1, STAT3, TOP1, SRC, SF3B1, SPOP, XPO1, RET, SMO, RHEB, RHOA, PPP2R1A, U2AF1, TERT, PTPN11, ROS1, SMAD4, RAC1

Column: oyae054_suppl_supplementary_tables_1.docx-0-Full-length_Genes
Genes (16): CDKN2A, CDKN1B, FANCI, CDK12, CHEK1, ATRX, CDKN2B, ATM, BRCA1, BAP1, ARID1A, CREBBP, FANCD2, BRCA2, ATR, FANCA

Column: oyae054_suppl_supplementary_tables_1.docx-0-Full-length_Genes_1
Genes (16): MLH1, MSH2, PMS2, PALB2, NOTCH2, FBXW7, NBN, MSH6, NOTCH1, PTCH1, POLE, NF2, MRE11, NF1, PIK3R1, NOTCH3

Column: oyae054_suppl_supplementary_tables_1.docx-0-Full-length_Genes_2
Genes (15): SMARCA4, TSC1, RAD50, PTEN, TSC2, SETD2, RAD51B, RAD51, RNF43, RAD51D, RB1, SLX4, STK11, TP53, RAD51C

Column: oyae054_suppl_supplementary_tables_1.docx-0-Copy_Number_Genes
Genes (22): FGF19, ESR1, FGF3, BRAF, AKT3, CDKN2B, CCND1, CCND2, ALK, CDKN2A, CCND3, CDK4, CCNE1, AXL, AKT2, CDK2, ERBB2, FGFR1, AKT1, AR, CDK6, EGFR

Column: oyae054_suppl_supplementary_tables_1.docx-0-Copy_Number_Genes_1
Genes (22): PIK3CB, MET, FGFR2, MYCN, MDM2, PDGFRB, FGFR3, NTRK1, KIT, MYCL, IGF1R, FGFR4, PIK3CA, PDGFRA, NTRK3, MYC, KRAS, FLT3, RICTOR, NTRK2, PPARG, MDM4

Column: oyae054_suppl_supplementary_tables_1.docx-1-Gene_Fusions_inter-_and_intra-_genic
Genes (17): ESR1, ETV5, BRCA1, AKT2, ERBB2, BRAF, ETV4, AXL, AR, ERG, ALK, BRCA2, ETV1, EGFR, FGFR1, CDKN2A, ERBB4

Column: oyae054_suppl_supplementary_tables_1.docx-1-Gene_Fusions_inter-_and_intra-_genic_1
Genes (17): NOTCH1, NTRK1, NRG1, NOTCH4, FGFR2, FLT3, NTRK2, FGFR3, NTRK3, MYBL1, MYB, NF1, JAK2, KRAS, MET, MDM4, FGR

Column: oyae054_suppl_supplementary_tables_1.docx-1-Gene_Fusions_inter-_and_intra-_genic_2
Genes (17): TERT, PDGFRA, PDGFRB, RB1, PRKACA, RET, RSPO3, RAF1, RELA, RSPO2, PRKACB, PIK3CA, RAD51B, PPARG, PTEN, NUTM1, ROS1
